Paper: PMC2813875 (part 1 of 2)
Gene lists read by software from the paper's tables and supplementary files (Rummagene). Names were converted to human gene symbols, whatever the organism studied; row order is not kept.

Column: pone.0008990.s005.xls-Feuil1-Gene_symbol
Caption: solid tissue and obtained a “hematopoietic AS” list composed of 849 different transcripts (Supplemental **Table S3**)  Exon-level analysis. 849 transcripts undergoing splicing between hematopoietic cells and solid tissues (“hematopoietic AS”), ordered by global splicing pattern.(0.18 MB XLS)  Click here for additional data file
Genes (539): A2M, AAK1, ABCA9, ABLIM1, ABLIM2, ACSBG2, ACTA2, ACTG1, ACTR2, ADAM33, ADCY2, ADGRA3, ADGRE3, ADH1C, ADORA3, AGAP1, AGPAT2, AIF1, AKAP1, AKNA, AKR1C1, AKR1C4, ALB, ALDH1A2, ALDH4A1, ALDH6A1, ALDOB, ANK2, ANKRD18B, ANO2, ANTXR1, ANXA1, APOD, APP, AQP7, ARHGAP15, ARHGAP45, ARHGEF7, ART3, ASGR2, ASRGL1, ASS1, ATF6B, ATP1A2, ATP1A3, ATP1B1, ATP2A1, ATP2A2, ATP5F1C, ATP5PO, B3GALNT1, BAALC, BCL2L14, BEX2, BGN, BOD1, BSG, C1QB, C22orf23, C9, C9orf43, CA12, CACNA1A, CACNA1I, CACNB4, CADM1, CAMK2B, CAMK2D, CAMLG, CAPN3, CASP4, CATSPERT, CAV1, CBLN1, CBS, CCDC74A, CCL14, CCN1, CCN2, CCND1, CCND2, CCNY, CCT4, CD163L1, CD209, CD300LF, CD37, CD38, CD59, CD74, CDH2, CDHR5, CDR2, CDYL, CELA3A, CELA3B, CFL2, CHMP6, CHST15, CKB, CLASP2, CLCNKA, CLDN11, CLDN5, CLEC9A, CLPS, CLU, COBL, COMMD6, CORIN, COX6A2, COX7A1, CPA1, CPA2, CPA5, CPNE4, CPXM1, CREB3L1, CRIM1, CRIP2, CRYAB, CRYL1, CTRB1, CTSS, CTSV, CUZD1, CXCL3, CYB5A, CYP2C19, CYP3A4, CYP51A1, DAZL, DCN, DDX3Y, DDX4, DEPP1, DHCR24, DIXDC1, DLC1, DMRT1, DMRTC2, DNAJC12, DNALI1, DNER, DNM1, DOCK2, DPP6, DUSP15, DUSP18, DYNC1I2, DYRK3, DYSF, DZIP1, EEF1A2, EIF4A2, ELL2, EMP2, ENG, ENHO, EPB41, EPB41L5, EPHX1, EPN1, EPS15, EREG, ERG, ERRFI1, EZH2, FAM3B, FAM3D, FAT2, FBLN1, FBLN5, FBXL16, FBXO32, FCN1, FCN2, FCRL3, FEZ1, FGL1, FHL1, FHL2, FN1, FPR1, FPR2, FSTL5, FTCD, FXYD5, GABRB2, GABRD, GALNT15, GALNT2, GAPDH, GAS6, GATA2, GATM, GFAP, GFRA2, GLUL, GNAS, GNG12, GOT1, GPM6A, GPNMB, GPRC5B, GPX3, GPX4, GRB14, GRIK1, GRK2, GSTM2, GTF3C6, H2BC1, H2BC5, H3C13, HABP2, HACD1, HADHB, HAUS1, HBD, HDLBP, HECW1, HNRNPA3, HNRNPAB, HOXA3, HP, HPX, HSH2D, HSP90B1, HSPA12A, HSPA6, HSPA8, HSPB1, HSPB8, HSPD1, HSPG2, HYAL1, HYDIN, IGFBP3, IL12RB1, INPP4B, INS-IGF2, ITGA9, ITGAE, ITIH1, JCAD, KCNA3, KCNC3, KCNJ1, KCNJ3, KCNMA1, KCNN2, KIAA0513, KIAA1328, KIF5A, KLF5, KLHL13, KLK3, KLK5, KRT16, KRT18, LAIR1, LAPTM4B, LARP6, LARS1, LAT2, LDLR, LILRA5, LIMS1, LIPG, LMAN1, LMTK1, LPA, LPAR1, LPAR6, LPIN1, LRG1, LRP1, LRP2, LRRFIP1, LSAMP, LST1, MACROD1, MAEA, MAL, MAMDC2, MAML1, MAN1B1, MAP3K3, MAP7, MASP2, MB, MBNL3, MBP, MCF2L, MEIS1, MEST, METTL5, MFSD2A, MGP, MICAL2, MIOX, MLC1, MLF1, MME, MPC1, MSRB3, MST1, MT1E, MT1G, MT1H, MTCL2, MUC4, MUC6, MYB, MYBPC1, MYH1, MYH11, MYH6, MYH7, MYH8, MYL1, MYL3, MYL7, MYOM1, NADK2, NAV2, NCAM1, NDNF, NDRG3, NDRG4, NDUFB4, NDUFS2, NEB, NEBL, NEDD4, NEDD9, NELL1, NFIA, NIBAN1, NID1, NLRC5, NMD3, NMNAT2, NNAT, NPNT, NPTX1, NREP, NRN1, NRP1, NSG2, NTRK2, NUCB2, NUCLEOLIN, NUDT11, ONECUT1, OSTC, PAH, PC, PCK1, PCMTD2, PCOLCE, PCOLCE2, PCP4, PCSK6, PDE1A, PDE4DIP, PDE7A, PDIA4, PDK4, PDLIM3, PDLIM5, PEBP4, PEMT, PFKFB3, PFN2, PHF7, PKM, PKN1, PLA2G2A, PLD5, PLEKHA6, PLIN1, PLIN2, PLPP1, PMP22, PNLIPRP2, PODXL, POPDC1, POR, POTEE, PPARGC1A, PPM1D, PPP1R1A, PRG4, PRIM1, PRMT3, PROSER3, PSTPIP1, PTGR1, PTK2, PTPRG, PYGM, PZP, RAB26, RAB37, RABEP1, RAP2A, RASD1, RBM34, RBM38, RBMS3, RBP4, RBPMS, RCAN2, REEP1, REG1A, REG3A, RGMA, RHCG, RHOQ, RIDA, RNF19B, RPL12, RPL31, RPL34, RPL7, RPL9, RPS14, RPS17, RPS24, RPS8, RSRP1, RTN1, RYR2, S100A13, S100A8, S100A9, SAA2, SALL1, SAMD4A, SCN1B, SCN3A, SCN9A, SCP2, SCRN1, SDC1, SDC4, SELENOP, SERPINA1, SERPINA3, SERPINC1, SHANK3, SHCBP1L, SIM2, SIRPG, SLC12A1, SLC17A1, SLC1A2, SLC22A2, SLC25A26, SLC25A3, SLC37A4, SLC7A10, SLC8A1, SLIT3, SMARCD2, SMOC2, SNAP91, SORBS1, SORBS2, SORD, SOX2, SPATA17, SPIRE1, SPOCK2, SQSTM1, SSX1, STAG3, STK17B, STMN1, STRADB, SVIL, SYBU, SYCN, SYN1, SYNPO, TAOK3, TEAD3, TEX14, TGFBR3, TIAM1, TLE3, TLL1, TMEM163, TMEM178A, TMSB10, TNFAIP2, TNFRSF10D, TNK2, TNNI1, TNNT1, TNNT3, TNS1, TPM1, TPM3, TPO, TPSAB1, TPT1, TPTE, TRA, TRAK1, TRIM58, TRIM63, TSPAN32, TTBK2, TTC39A, TTC8, TTN, TUBB1, TXNDC9, UBE2C, UGT2B11, UGT2B15, UGT2B7, UNC13C, USP2, VAV3, VSNL1, VWF, XIRP2, YBX2, YES1, ZBTB8A, ZC3H14, ZNF106, ZNF521, ZNRF1, ZSWIM5

Column: pone.0008990.s003.xls-Feuil1-Unnamed_0
Caption: from GenBank and Affymetrix PS sequences of interest. Primers sequences are listed in Supplemental **Table S1**  Primers sequences for qRT-PCR validation.(0.03 MB XLS)  Click here for additional data file
Genes (8): CD74, COMMD6, DPPA4, EREG, HACD1, INPP4B, NEDD9, SQSTM1

Column: pone.0008990.s004.xls-Genes_Up_Blood-Gene_Name
Caption: blood cells (“whole blood signature”) and 1217 in CD34+ HSPC cells (“HSPC signature”) (Supplemental **Table S2**)  Gene-level analysis: Blood cells and HSPC signatures. 839 genes were specifically upregulated in blood cells, 1217 in CD34+ cells, and 506 in both blood and HSPC. 2187 genes were specifically down-regulated in blood cells, 390 in HSPC and 1441 in common.(0.79 MB XLS)  Click here for additional data file
Genes (644): A1CF, ABHD3, ABHD5, ABI3, ABTB1, ACAP2, ADAM19, ADAM8, ADGRE3, ADGRG3, ADIPOR1, ADORA2A, ADRB2, AGO4, AGTRAP, AHSP, AIM2, AKIP1, ALAS2, ALOX15, ALOX5, ALOX5AP, ALPK1, ALPL, ANKRD13A, ANKRD13D, ANKRD44, ANO9, AOAH, APAF1, APOBEC3A, APOBEC3B, AQP9, ARAP1, ARHGAP26, ARHGAP27, ARHGEF18, ARL11, ARL14, ARL4C, ARPC5, ARSG, ASAP1, ASCC2, ATM, ATOSB, ATP6V1A, ATXN7, B3GALT4, B3GNT8, BACH2, BAGE, BANK1, BASP1, BCL11B, BCL2, BCL2L1, BEST1, BNIP3L, BTLA, BTN2A1, BTNL3, BTNL8, C1orf162, C3orf62, C5AR1, C5AR2, CA1, CARD11, CASP10, CASP5, CASS4, CBL, CCL20, CCL4L2, CCL5, CCND3, CCNJL, CCR1, CCR2, CCR3, CCR4, CCR6, CCR7, CD180, CD1A, CD1C, CD1D, CD2, CD226, CD247, CD27, CD28, CD300C, CD300E, CD300LB, CD3D, CD3E, CD3G, CD4, CD40LG, CD46, CD5, CD55, CD6, CD7, CD79A, CD8A, CD93, CD96, CDA, CDC14A, CDC34, CDH9, CEACAM3, CEACAM4, CEACAM7, CFLAR, CFP, CHST15, CHST6, CKLF, CKS1B, CLC, CLEC12A, CLEC2D, CLEC4A, CLEC4E, CLEC7A, CLTC, CMIP, CNR2, COP1, COTL1, CPQ, CR1, CRACR2A, CREB5, CST7, CTNNB1, CX3CR1, CXCR2, CXCR5, CYB5R4, CYBA, CYBB, CYLD, CYP11B1, CYRIB, CYSLTR2, CYTH1, DAOA, DBNL, DCAF12, DCP2, DEDD2, DEFA3, DENND1C, DENND2D, DHRS9, DISC1, DLGAP4, DMTN, DOCK5, DOK2, DPEP2, DPM2, DPYD, DUSP6, E2F2, EDAR, EEIG1, EFHD2, ENAH, ENTPD1, EPB41, EPB42, EPO, ERAP2, ETS1, EVL, EVX1, FAM110A, FAM120A, FAM53B, FAS, FBXO7, FCAR, FCER1G, FCGR1A, FCGR2A, FCGR2B, FCGR3A, FCMR, FCN1, FCRL1, FCRL3, FCRL6, FCRLA, FFAR2, FGD2, FGL2, FGR, FKBP8, FLOT2, FLT3LG, FPR1, FPR2, FRAT1, FRAT2, FYB1, FYN, GAB2, GBP1, GIMAP1, GIMAP4, GIMAP5, GIMAP7, GK3, GLT1D1, GNLY, GPBAR1, GPR132, GPR141, GPR171, GPR183, GPR52, GPR65, GPR78, GPRIN3, GRAP2, GRB2, GRK6, GSDMA, GUCY2C, GUK1, GXYLT1, GZMA, GZMB, GZMH, GZMK, HBA1, HBA2, HBB, HCAR2, HCAR3, HCK, HECA, HELB, HGSNAT, HK3, HLA-DOB, HOXB1, HRH2, HSD3B1, HSPA6, HTR3B, HVCN1, IDO2, IFI16, IFI30, IFIT2, IFITM2, IFNAR2, IFNGR2, IGF2R, IGSF6, IKZF3, IL10RA, IL10RB, IL12RB1, IL15, IL17B, IL17RA, IL18RAP, IL1R2, IL1RN, IL21R, IL2RB, IL4R, IL6R, IL7R, IMPDH1, INKA2, INPP4A, IPCEF1, IPMK, IQGAP1, IQSEC1, IRF2, IRF8, ISG20, ITGAM, ITGAX, ITGB3, ITK, ITLN1, ITM2B, ITPKB, ITPRIP, KCNB2, KCNE3, KCNJ15, KCNJ2, KIAA0040, KIF21B, KIR2DL1, KIR3DL3, KIRREL1, KLF1, KLF13, KLF2, KLF3, KLRB1, KLRC1, KLRC3, KLRD1, KLRF1, KLRK1, KRT1, KRT23, KRT7, KRTAP10-4, KRTAP13-4, LAT, LCE2B, LCK, LEF1, LFNG, LILRA1, LILRA5, LILRA6, LILRB1, LILRB2, LIMD2, LITAF, LPAR2, LPCAT1, LPXN, LRFN5, LRP10, LRRC25, LRRC37A2, LRRC4, LRRK2, LTB, LTB4R, LY86, LY9, LY96, LYST, LYZ, MAG, MAML1, MAN2A2, MAP2K3, MAP3K1, MAP3K15, MAP3K3, MAST3, MBNL1, MBP, MEFV, MEGF9, MGAM, MIA3, MME, MMP25, MMP9, MNDA, MOB3A, MPEG1, MPPE1, MS4A1, MSRB1, MTFR2, MTHFS, MTMR3, MUC17, MUC8, MXD1, MYD88, MYO9B, NABP1, NAMPT, NCF1, NCF2, NCR1, NCR3, NDE1, NDEL1, NDOR1, NELL2, NFAM1, NIBAN1, NIBAN3, NINJ1, NKG7, NLRC4, NLRP1, NLRP11, NLRP12, NLRP6, NMU, NOD2, NOTCH1, NPL, NPRL3, NRGN, NSFL1C, NUAK2, NUMB, OGFRL1, OR10H1, OR14I1, OR2H1, OR4F21, OR6S1, OSTF1, OXER1, OXNAD1, P2RY10, P2RY13, PACS1, PADI2, PADI4, PAG1, PAK1, PARP14, PARP8, PDE3B, PELI1, PF4, PF4V1, PFKFB4, PFN1, PGGHG, PGLYRP1, PGS1, PHOSPHO1, PI3, PICALM, PIEZO1, PIGB, PIK3AP1, PIK3R5, PILRA, PIP4K2A, PLCG2, PLEKHM1, PLEKHO2, PPCDC, PRAMEF8, PRDM1, PRF1, PRKCD, PRKCH, PRKD2, PRMT2IP, PROK2, PRR13, PRR15L, PRY, PSG8, PSTPIP1, PTAFR, PTGDR, PTK2B, PTPRE, PTPRJ, PVRIG, QPCT, RAB27A, RAB31, RASA2, RASA3, RASGRP1, RASSF2, RASSF3, RBM38, RELT, RESF1, RFX6, RGS14, RGS19, RGS2, RGS9, RIGI, RNASE6, RNF10, RNF166, RNF213, RPRM, RUBCNL, S100A11, S100A12, S100A3, S100A8, S100A9, SAMD3, SAMHD1, SARDH, SCIMP, SCRT1, SDCBP, SEC14L1, SECTM1, SEMA4A, SEMA4D, SERINC5, SH2D1A, SH2D1B, SH2D3C, SH3BP1, SH3BP2, SIDT1, SIGLEC10, SIGLEC5, SIGLEC9, SIRPA, SIRPG, SIT1, SKAP1, SLA, SLAMF1, SLAMF7, SLC11A1, SLC12A9, SLC15A3, SLC15A4, SLC16A3, SLC22A4, SLC25A37, SLC25A39, SLC31A2, SLC4A1, SLC6A6, SLFN5, SMAP2, SMCHD1, SMN1, SNAP23, SNCA, SNX10, SORD, SORL1, SOST, SP110, SP140, SPC24, SPIB, SPRR4, SSH2, ST3GAL2, STAT4, STAT6, STK17A, STK38, STRADB, STX3, STXBP2, SULT1B1, SUSD6, SYK, SYTL3, TANGO2, TANK, TAS2R3, TAS2R5, TASP1, TBC1D2, TBC1D7, TBXA2R, TCF7, TCIRG1, TCL1A, TCP11L2, TEKT4, TENT5C, TESC, TET2, TFF2, TGFBR2, THEMIS, TIPARP, TLE3, TLK2, TLR1, TLR10, TLR2, TLR4, TLR6, TLR8, TM6SF1, TMC6, TMEM131L, TMEM140, TMEM164, TMEM40, TNFAIP2, TNFRSF10C, TNFRSF1B, TNFRSF9, TNFSF14, TRAF1, TRAPPC14, TRAT1, TREM1, TRIM21, TRIM25, TRMT11, TTC24, TUBB1, TUT7, TYROBP, UBASH3A, UBN1, UBXN6, UCP1, UIMC1, USP3, VAMP1, VASP, VCAN, VSIR, VSTM1, WAS, WDFY4, WNK2, XPO6, YPEL3, ZAP70, ZBTB34, ZDHHC18, ZFP36, ZNF107, ZNF117, ZNF217, ZNF276, ZNF467, ZNF516, ZNF586, ZNF772, ZYX

Column: pone.0008990.s004.xls-Genes_Up_HSPC-Gene_Name
Genes (942): ABCB1, ABCB10, ABCC1, ABHD14B, ABHD17B, ABRACL, ABRAXAS1, ACCS, ACSM3, ADA, ADAM28, ADAT2, ADGRG6, ADH5, ADPRM, AGAP2, AGPS, ALG10, ALG6, ALK, AMD1, ANGPT1, ANKRD28, ANP32B, ANP32E, ANXA1, ANXA2R, AP1G2, APEX1, APOBEC3C, APOBEC3F, APOBEC3G, AREG, ARHGAP11A, ARHGEF2, ARHGEF6, ARL4A, ARL6IP6, ARRDC3, ATAD5, ATIC, ATP2C1, ATP5MG, ATP6V0A2, ATP8B2, ATP8B4, ATRX, B3GNT2, B3GNT5, B4GALT6, BAALC, BCAT1, BCL11A, BCLAF1, BCR, BEND4, BLM, BMP2K, BMP5, BNIP2, BORA, BRD2, BRF1, BSPRY, BST2, BTF3, BTG3, BZW2, C1orf52, C21orf58, C6orf62, CAMK1D, CAMLG, CAPG, CAPZA1, CASP2, CASP6, CAT, CBFB, CBLN4, CBX3, CCDC125, CCDC14, CCDC171, CCDC28A, CCNA2, CCNB1IP1, CCNG1, CCNL1, CCT4, CD109, CD34, CD38, CD52, CD69, CD82, CDC123, CDC20, CDC40, CDCA4, CDCA7, CDCA7L, CDCP1, CDK2AP1, CDK6, CDKN2AIP, CENPF, CENPU, CEP57, CGAS, CHCHD2, CHD1L, CHD3, CHML, CHRFAM7A, CHRNA7, CHST12, CKAP2, CKS2, CLDN15, CLEC11A, CLEC2B, CLEC9A, CLIC1, CLINT1, CLIP2, CLK1, CLK2, CLNS1A, CMTM3, CMTM7, CNOT6L, CNOT8, CNST, CNTRL, CNTROB, COL24A1, COPS7B, COX19, CPA3, CPT1A, CPXM1, CREB3L4, CREG1, CRHBP, CRISPLD1, CSNK2B, CSRNP1, CSTF2T, CTNNBL1, CXCL2, CXCL3, CXCL8, CYTL1, DACH2, DAPK1, DARS1, DDAH2, DDIT3, DDX3Y, DDX5, DEFA6, DEK, DENND11, DENR, DEPDC1B, DGKZ, DHFR, DIPK1B, DKC1, DLX1, DMC1, DNAAF5, DNAJB11, DNAJC2, DNAJC9, DNMT3A, DNMT3B, DPPA4, DRAM1, DTL, DTX3L, DUSP1, DUSP10, DUSP2, DUT, DYNLT5, EAF2, EBPL, EDARADD, EEF1B2, EEF1G, EEIG2, EIF1AY, EIF2AK2, EIF2S3, EIF3D, EIF3E, EIF3M, EIF4A2, EIF4E, ELK3, EML3, ENO1, ERCC8, EREG, ERG, ERI1, ESYT2, ETF1, EWSR1, EXOSC9, EZH2, EZR, F2R, F2RL1, FADS2, FAIM, FAM111A, FAM13A, FAM216A, FAM219B, FAM53C, FANCA, FANCD2, FANCI, FANCL, FAR2, FBL, FBXO33, FBXO4, FDFT1, FEN1, FES, FGFR1OP2, FIGNL1, FLT3, FLVCR1, FNBP1, FNTA, FOS, FOSB, FUS, GABPB2, GALNT1, GATA1, GATA2, GBP4, GCNT1, GCSAML, GFI1B, GGCT, GGTA1, GLA, GLUD2, GMPR2, GNA15, GNAI1, GNAI3, GNB4, GOLGA6A, GOLGA8A, GOLGA8B, GPN1, GPR21, GPX1, GPX7, GRIN3A, GSTK1, GSTM5, GTF2I, GUCY1A1, GUCY1B1, GUSB, H1-0, H1-10, H1-2, H1-3, H1-4, H1-5, H2AC11, H2AC12, H2AC13, H2AC14, H2AC15, H2AC16, H2AC17, H2AC20, H2AC21, H2AC25, H2AC4, H2AC8, H2BC11, H2BC12, H2BC13, H2BC14, H2BC15, H2BC17, H2BC21, H2BC9, H3-3B, H3C1, H3C10, H3C11, H3C12, H3C14, H3C2, H3C3, H3C4, H3C7, H3C8, H4C1, H4C12, H4C13, H4C14, H4C5, H4C6, H4C8, H4C9, HAT1, HAUS1, HAUS4, HDAC1, HDAC7, HDC, HELLS, HEMGN, HENMT1, HERC6, HESX1, HHEX, HINT1, HLA-DMA, HLA-DOA, HLA-DPB1, HLA-DQA2, HLA-DRB1, HLA-DRB5, HMGB1, HMGB2, HMGN4, HNRNPA0, HNRNPA2B1, HNRNPAB, HNRNPD, HNRNPDL, HNRNPH1, HNRNPH3, HNRNPK, HNRNPL, HNRNPU, HOXA5, HOXA7, HOXA9, HOXB2, HPRT1, HSD17B11, HSD17B7, HSP90AA1, HSP90AB1, HSPA5, HSPD1, HTR1F, HTRA2, ICAM2, ICAM4, ID1, IDI1, IDS, IER2, IER5, IFI44, IFI44L, IFI6, IFRD1, IFT80, IGF2BP2, IGF2BP3, IGLL1, IKZF2, IL12A, IL12RB2, IL18, IL2RA, ILF2, ILF3, IMPDH2, ING4, IP6K2, IPO11, IQCB1, IQGAP2, IRF5, ITGA2B, ITGA5, ITGB3BP, ITM2A, ITM2C, ITPRIPL1, JARID2, JUN, JUNB, JUND, KAT2A, KATNAL1, KCNK17, KCNMB3, KCNN4, KDM1A, KHDRBS1, KIAA1143, KIAA1586, KIF11, KIF20B, KIF2A, KIT, KLHL15, KNTC1, LAIR2, LAMTOR1, LAMTOR3, LAP3, LAPTM4B, LDAH, LDB1, LDHA, LDHB, LENG8, LIMS3, LMNB2, LMO2, LMO4, LRBA, LRRC34, LRRC8D, LSM3, LSM5, LTA4H, LUC7L3, LXN, MAFF, MARVELD1, MATK, MATR3, MAX, MBD4, MCM2, MCM3, MCM4, MCM5, MCM6, MCM7, MED12, MED12L, MED30, MEIS1, MEST, METTL18, METTL3, MEX3B, MEX3C, MFSD1, MICB, MIDEAS, MINPP1, MIS18A, MIS18BP1, MITD1, MLC1, MLLT3, MMRN1, MOB1A, MPHOSPH9, MPO, MRE11, MRPL16, MRPL32, MSH2, MSH5, MSH6, MSI2, MSL2, MSRB3, MTA2, MTF2, MTHFD2, MTPN, MTURN, MX1, MXD4, MYADM, MYB, MYCN, MYCT1, MYH15, MYLIP, MYO15B, N4BP2, NAALADL1, NAP1L1, NASP, NCBP2, NCOA7, NEIL3, NFKBIA, NFKBIE, NFKBIZ, NGDN, NHP2, NIFK, NIPSNAP3A, NIT2, NLRP2, NME2, NMI, NOA1, NOG, NONO, NPDC1, NPM1, NPR3, NREP, NRIP1, NRM, NSA2, NSMAF, NT5C2, NT5C3A, NUB1, NUCB2, NUCKS1, NUCLEOLIN, NUDCD2, NUP37, NUP42, NUSAP1, NYNRIN, OARD1, OAS1, OGT, OR1E2, ORC1, OSGEP, OSGEPL1, OSM, P2RY1, P2RY11, PABPC1, PABPC1L, PABPN1, PACC1, PAICS, PAIP2, PAPSS1, PARP11, PARP12, PARP4, PARP9, PARPBP, PBXIP1, PCBP2, PCED1A, PCLAF, PCNA, PCYOX1L, PDCD4, PDCL, PDE4B, PFDN4, PGD, PGM2, PHACTR4, PHF11, PHF19, PHF5A, PHF6, PHTF1, PIGC, PIK3R6, PLA2G4A, PLAGL1, PLCXD1, PLEKHA2, PLEKHF2, PLK3, PLK4, PLXND1, PMAIP1, PNISR, PNN, PNRC1, PNRC2, POGLUT2, POLE2, POLG2, POLR1F, POT1, PPAT, PPIH, PPIL3, PPIP5K2, PPP1R15A, PPP3R1, PPWD1, PRELID1, PRIM1, PRIM2, PRIMPOL, PRKACB, PRKAR2B, PRKCQ, PRKG2, PROM1, PRORP, PRP4K, PRPF38A, PRPF38B, PRPF40A, PRR11, PRXL2C, PSIP1, PSMA4, PSMB10, PSMB4, PSTPIP2, PTGER4, PTGES3, PTK7, PTMA, PTPN7, RAB27B, RAB32, RAB34, RAB38, RACK1, RAD18, RAD51AP1, RALA, RAP2B, RAPGEF2, RAVER2, RBM22, RBM3, RBM39, RCC2, REC8, REL, RFC2, RHNO1, RHOF, RING1, RIPK2, RIT1, RLIM, RNASEH2B, RNF115, RNF125, RNF130, RNF138, RNF139, RNF168, RNF220, RNF7, RPAIN, RPF1, RPL10A, RPL11, RPL18A, RPL22, RPL22L1, RPL23, RPL24, RPL26, RPL27A, RPL30, RPL32, RPL36A, RPL37, RPL5, RPL6, RPL7L1, RPLP0, RPLP1, RPS11, RPS13, RPS14, RPS15A, RPS2, RPS21, RPS25, RPS3A, RPS4Y1, RPS4Y2, RPS5, RPS6, RPS8, RPS9, RPSA, RRM2, RSAD2, RSL24D1, RTP4, RTRAF, RUFY1, RWDD4, S100Z, SAMD13, SAMD9, SAMD9L, SAMSN1, SARAF, SAT1, SAXO6, SCAI, SCML2, SCN9A, SDE2, SEC31B, SERF1A, SERPINB1, SERTAD2, SF1, SF3B1, SFPQ, SFR1, SH3BGRL, SINHCAF, SKA3, SKP2, SLBP, SLC17A9, SLC20A1, SLC25A29, SLC25A3, SLC25A40, SLC2A5, SLC35F2, SLC37A1, SLC39A3, SLC39A8, SLC45A3, SLC50A1, SLC75A1, SLC8A3, SLFN11, SLFN13, SMARCAL1, SMARCC1, SMARCD1, SMC2, SMC4, SMIM3, SMN1, SNRPC, SNRPD1, SNRPE, SNRPF, SNX2, SNX5, SOCS2, SOX4, SPN, SPPL2B, SPRR1A, SPTA1, SPTLC2, SRBD1, SRI, SRSF10, SRSF11, SRSF2, SRSF3, SRSF5, SRSF7, SRSF9, SS18L2, SSBP2, ST13, ST8SIA6, STAP1, STARD3NL, STARD4, STAT5A, STMN1, STMN3, STON2, STT3B, STXBP3, SULT1C2, SUMO1, SUPT16H, SUSD1, SYF2, SYT1, SYTL4, TAB2, TAF11, TAF15, TAF7, TAF9, TAF9B, TAFA2, TAL1, TAMALIN, TAOK3, TAPBP, TARBP1, TARS1, TBC1D31, TBC1D3C, TCF19, TEC, TFAM, TFDP2, TFEC, TFRC, TGFBRAP1, TGIF2, THAP12, THG1L, THUMPD1, TIE1, TIFA, TIGD1, TIMM9, TIPRL, TLK1, TM7SF3, TMED8, TMEM44, TMEM91, TMF1, TMPO, TNFAIP3, TNRC18, TOE1, TOP2B, TOPORS, TOX, TP53, TPRKB, TPT1, TRA2A, TRA2B, TRIM14, TRIM24, TRIM28, TRIM52, TRIM6-TRIM34, TRMT10C, TRO, TRPV2, TSLIG3B, TSN, TSPAN2, TTC14, TTC32, TTF2, TUBB, TWF1, TXNDC9, TYMS, U2AF1, UBE2C, UBE2E1, UBE2J1, UPF3A, UPK3B, UROD, USP1, USP20, UXT, VAMP7, VAMP8, VARS1, VAV3, VHL, VIM, VMP1, VPS37B, VRK1, VRK2, WDHD1, WDR49, WDR54, WDR6, WNT16, WRNIP1, WSB1, WTAP, XAF1, XYLT1, YARS2, YBX1, YOD1, YPEL5, YRDC, ZBTB1, ZBTB10, ZBTB14, ZBTB9, ZC3H15, ZCWPW2, ZDHHC24, ZFAND1, ZFP36L2, ZFP57, ZIK1, ZKSCAN4, ZMAT1, ZMYM3, ZNF134, ZNF154, ZNF211, ZNF256, ZNF26, ZNF266, ZNF267, ZNF277, ZNF286A, ZNF320, ZNF326, ZNF35, ZNF394, ZNF404, ZNF43, ZNF441, ZNF512, ZNF581, ZNF609, ZNF625, ZNF639, ZNF669, ZNF70, ZNF711, ZNF718, ZNF792, ZNF83, ZNRF1, ZRANB1, ZRANB2, ZWINT

Column: pone.0008990.s004.xls-Genes_Up_Common-Gene_Name
Genes (416): AAR2, ACAP1, ACTG1, ACTR2, ADA2, ADCY7, ADGRE1, ADGRE2, ADPGK, AGXT, AIF1, AKNA, AMPD2, ANKRD18B, ANXA2, APBB1IP, APOBEC3D, ARHGAP15, ARHGAP25, ARHGAP4, ARHGAP45, ARHGAP9, ARHGDIB, ARHGEF1, ARPC1B, ARPC2, ARRB2, ASB18, ATG16L2, ATP1A1, ATP2A3, ATP8B3, B2M, BATF, BCL2A1, BIN2, BIRC3, BST1, BTK, BTN3A1, BTN3A2, BTN3A3, C11orf21, C16orf54, CALM2, CAMTA1, CAP1, CARD8, CASP1, CASP4, CASP8, CCDC28B, CCDC88C, CD244, CD300A, CD300LF, CD33, CD37, CD44, CD47, CD48, CD53, CD58, CD74, CD84, CDC42SE1, CDC42SE2, CDKN1B, CELF2, CHRM3, CHST11, CIITA, CLNK, CMTM6, CNN2, CNPY3, COA1, COP1, CORO1A, CORO7, CRLF3, CSF2RB, CSF3R, CSK, CSNK1A1, CTSS, CTSW, CXCR4, CYBC1, CYSLTR1, CYTH4, DAPP1, DCK, DEF6, DENND3, DGKA, DHTKD1, DOCK10, DOCK11, DOCK2, DOCK8, DOK3, DRD5, DTX2, E2F3, EIF4B, ELF1, ELF4, ELMO1, ELOVL5, EMB, EMP3, EPSTI1, ERICH5, ESYT3, ETV6, EVI2A, EVI2B, FABP5, FAM117A, FAM78A, FANCC, FCER1A, FDPS, FERMT3, FGD3, FKBP1A, FLI1, FMNL1, FOXK1, FOXO3, FRRS1, FXYD5, GAB3, GAP43, GAPT, GBP5, GBP6, GCA, GIMAP2, GIMAP6, GLIPR1, GLIPR2, GLYCTK, GMFG, GMIP, GNAI2, GNAT2, GPR174, GRIN1, GRK2, GSTM3, GYPB, GYPC, H2AC6, H3-3A, HACD4, HBG2, HCLS1, HCST, HLA-B, HLA-C, HLA-DMB, HLA-DPA1, HLA-DRA, HLA-E, HLA-F, HMGA1, HNRNPC, HSH2D, ICAM3, IFIT3, IFT22, IKBKE, IKZF1, IL1B, IL2RG, INMT, IRAG2, IRAK3, IRAK4, IRF1, IRF2BP2, IRF9, ISG20L2, ITGA4, ITGAL, ITGB2, JAK3, JAML, KCNA3, KCNAB2, KLHL6, KLRG1, KRT16, LAIR1, LAPTM5, LAT2, LAX1, LBR, LCP1, LCP2, LGALS9, LMNB1, LPCAT2, LSP1, LST1, LY75, LYL1, LYN, MACROH2A1, MAP4K1, MAPK14, MAPRE1, MBOAT1, MBOAT7, MCL1, MCTP2, MCUB, MDM2, MFNG, MLKL, MPIG6B, MPP1, MPRIP, MRGPRX3, MSN, MX2, MYO1F, MYO1G, NADK, NBEAL2, NBPF11, NBPF8, NCF4, NCKAP1L, NFATC2, NFE2, NIN, NLRC3, NLRC5, NLRP3, NRROS, NSUN5, NUP210, OAS3, OASL, OR2W3, P2RX1, P2RY8, PAK2, PARP15, PARVG, PBX2, PDE7A, PFKFB2, PGK1, PIK3CD, PIK3CG, PIM1, PIM2, PLAC8, PLAUR, PLCB2, PLEK, PLEKHA4, PLXNC1, PPBP, PPM1F, PPP1R14B, PPP1R18, PRDX5, PREX1, PRKCB, PSD4, PSMB9, PSME1, PTBP3, PTGER2, PTGS1, PTGS2, PTPN22, PTPN6, PTPRC, PTPRCAP, PYCARD, PYGL, R3HDM4, RAB12, RAB37, RAB3D, RAC2, RAD23B, RAP1B, RASGRP2, RASGRP4, RASSF1, RBMX, RCSD1, RFLNB, RGS10, RGS18, RHOG, RHOH, RIN3, RIPK3, RIPOR2, RNASE2, RNASE3, RNASEL, RNASET2, RNF141, RNF213, RNF24, RNF44, RNPC3, RP2, RPL10, RPL12, RPL18, RPL19, RPL39, RPL4, RPS10, RPS12, RPS17, RPS18, RPS28, RPS29, RPS6KA1, RPS7, RSRP1, RUNX1, RUNX2, S100PBP, S1PR4, SASH3, SATB1, SCML4, SELL, SELPLG, SEMG1, SERPINE1, SESN3, SHKBP1, SIGLEC7, SIPA1, SIRPB1, SKAP2, SLA2, SLC12A6, SLC14A2, SLC24A5, SMS, SNX12, SNX20, SP100, SPI1, SPRR2B, SQSTM1, ST8SIA4, STAT1, STK10, STK17B, STK4, SYNGR2, SZT2, TACC3, TAGAP, TALDO1, TAP1, TAP2, TARP, TASL, TBC1D10C, TBX10, TBXAS1, TEDC2, TESPA1, TGFB1, THEMIS2, TIPE2, TKT, TMC8, TMEM156, TMEM71, TMPRSS7, TNFAIP8, TNFSF13B, TNFSF8, TPM3, TRAF3IP3, TRAF5, TRANK1, TREM2, TRIM22, TRIM38, TSPAN32, TSPO, TXK, UBA7, UCP2, UNC13D, USF1, USP15, VAV1, VPS53, WASF2, WDFY4, WIPF1, XRCC2, ZC3HAV1, ZEB2, ZNF101, ZNF185, ZNF695
